Paper: PMC6013900
Gene lists read by software from the paper's tables and supplementary files (Rummagene). Names were converted to human gene symbols, whatever the organism studied; row order is not kept.

Column: 40246_2018_Article_163.nxml--Canonical_members_of_KAT
Caption: been found on a range of lysine residues in various histones, including K4, K9, K**2**  Substrate specificity of KMTs and KDMsMe2KMT3BKMT5BKMT5CKDM7C
Genes (8): KAT6A, KAT6B, KAT2A, CREBBP, EP300, KAT2B, KAT7, KAT8

Column: 40246_2018_Article_163.nxml--Unnamed_0
Caption: been found on a range of lysine residues in various histones, including K4, K9, K**2**  Substrate specificity of KMTs and KDMsMe2KMT3BKMT5BKMT5CKDM7C
Genes (9): SMYD1, KMT2D, KMT2B, SETD7, KMT2E, SMYD2, KMT2C, SETD1B, SETD1A

Column: 40246_2018_Article_163.nxml--Unnamed_1; 40246_2018_Article_163.nxml--H3K4
Caption: been found on a range of lysine residues in various histones, including K4, K9, K**2**  Substrate specificity of KMTs and KDMsMe2KMT3BKMT5BKMT5CKDM7C
Genes (10): KMT2B, KMT2D, SETD1B, SMYD1, SETD1A, KDM1A, SMYD3, KMT2E, KMT2C, KMT2A

Column: 40246_2018_Article_163.nxml--H3K9
Caption: been found on a range of lysine residues in various histones, including K4, K9, K**2**  Substrate specificity of KMTs and KDMsMe2KMT3BKMT5BKMT5CKDM7C
Genes (5): SETDB2, SUV39H2, EHMT2, KDM1A, SETDB1

Column: 40246_2018_Article_163.nxml--Unnamed_6
Caption: been found on a range of lysine residues in various histones, including K4, K9, K**2**  Substrate specificity of KMTs and KDMsMe2KMT3BKMT5BKMT5CKDM7C
Genes (5): KDM2B, EZH1, EZH2, SUV39H1, PHF8
